Paper: PMC12532297
Gene lists read by software from the paper's tables and supplementary files (Rummagene). Names were converted to human gene symbols, whatever the organism studied; row order is not kept.

Column: ja5c10260_si_001.pdf-22-C1; ja5c10260_si_001.pdf-25-C4; ja5c10260_si_001.pdf-41-Atom_2; ja5c10260_si_001.pdf-43-B
Genes (6): C6, C5, C9, C7, C3, C2

Column: ja5c10260_si_001.pdf-22-C6
Genes (6): C9, C12orf57, C4A, C5, C2, C3

Column: ja5c10260_si_001.pdf-23-Ag1_1
Genes (7): C9, C7, C3, C6, C12orf57, C2, C4A

Column: ja5c10260_si_001.pdf-23-Se1; ja5c10260_si_001.pdf-80-Se2
Genes (9): C9, C7, C6, C3, C12orf57, C4A, FUT2, C5, C2

Column: ja5c10260_si_001.pdf-27-C4
Genes (5): C4A, C6, C9, C2, C7

Column: ja5c10260_si_001.pdf-27-C5
Genes (6): C2, C3, C6, C5, C9, C12orf57

Column: ja5c10260_si_001.pdf-28-Ag1_1; ja5c10260_si_001.pdf-42-Atom_3; ja5c10260_si_001.pdf-42-Atom_4; ja5c10260_si_001.pdf-60-Atom_3; ja5c10260_si_001.pdf-60-Atom_4; and 1 more
Genes (8): C9, C5, C6, C4A, C12orf57, C3, C2, C7

Column: ja5c10260_si_001.pdf-29-C12; ja5c10260_si_001.pdf-61-D
Genes (5): C3, C5, C2, C6, C9

Column: ja5c10260_si_001.pdf-32-Atom; ja5c10260_si_001.pdf-37-Atom_1; ja5c10260_si_001.pdf-76-C
Genes (5): C2, C6, C5, C4A, C3

Column: ja5c10260_si_001.pdf-32-Atom_1
Genes (7): PSMD1, C3, C2, C4A, C6, C7, C5

Column: ja5c10260_si_001.pdf-35-S1
Genes (6): C3, C2, C5, C4A, C6, PSMD1

Column: ja5c10260_si_001.pdf-35-Ag11_1
Genes (5): C2, C6, C3, C5, PSMD1

Column: ja5c10260_si_001.pdf-41-Atom_3; ja5c10260_si_001.pdf-43-C
Genes (5): C12orf57, C3, C4A, C6, C5

Column: ja5c10260_si_001.pdf-43-D
Genes (7): C7, C6, PSMD1, C5, C4A, C9, C3

Column: ja5c10260_si_001.pdf-45-Atom; ja5c10260_si_001.pdf-46-Atom
Genes (11): C9, SUPT20H, C3, PLAC8, C7, C6, C4A, C5, C12orf57, C2, PSMD1

Column: ja5c10260_si_001.pdf-47-Atom_1
Genes (7): RPS23, C2, C9, RPS21, C5, PSMD1, C6

Column: ja5c10260_si_001.pdf-47-Atom_2
Genes (8): C7, C3, C5, C6, C2, C12orf57, SUPT20H, C9

Column: ja5c10260_si_001.pdf-47-Atom_3
Genes (6): C4A, SUPT20H, C3, PLAC8, C2, C12orf57

Column: ja5c10260_si_001.pdf-48-Ag2_1; ja5c10260_si_001.pdf-48-S2
Genes (8): C2, SUPT20H, C4A, C6, C12orf57, C3, C9, C5

Column: ja5c10260_si_001.pdf-49-D; ja5c10260_si_001.pdf-74-C9
Genes (8): C5, C12orf57, C7, SUPT20H, PLAC8, C2, C3, C6

Column: ja5c10260_si_001.pdf-49-A_1
Genes (6): C12orf57, C7, C2, PLAC8, C9, C6

Column: ja5c10260_si_001.pdf-49-B
Genes (7): C2, C6, C9, SUPT20H, C3, C12orf57, C5

Column: ja5c10260_si_001.pdf-49-C
Genes (7): SUPT20H, C3, C2, C4A, C5, C6, C12orf57

Column: ja5c10260_si_001.pdf-49-D_1
Genes (6): C3, C5, SUPT20H, PLAC8, C7, C4A

Column: ja5c10260_si_001.pdf-53-N3; ja5c10260_si_001.pdf-56-B; ja5c10260_si_001.pdf-85-C11; ja5c10260_si_001.pdf-87-A_1
Genes (8): C2, PLAC8, C12orf57, C5, C4A, C9, C6, C7

Column: ja5c10260_si_001.pdf-53-C15
Genes (9): C9, C5, C6, SUPT20H, C2, C7, C3, C12orf57, C4A

Column: ja5c10260_si_001.pdf-55-N2
Genes (5): C5, C12orf57, C2, C3, C7

Column: ja5c10260_si_001.pdf-55-C10
Genes (8): C4A, C5, C7, C2, SUPT20H, C9, C3, C6

Column: ja5c10260_si_001.pdf-55-C9
Genes (7): C2, PSMD1, C3, C9, C7, C4A, C6

Column: ja5c10260_si_001.pdf-56-C
Genes (10): C6, C2, C4A, C7, SUPT20H, C3, PLAC8, C9, C12orf57, C5

Column: ja5c10260_si_001.pdf-56-D_1
Genes (7): C9, C4A, C7, SUPT20H, C2, C3, PSMD1

Column: ja5c10260_si_001.pdf-61-B
Genes (6): C3, C5, C6, C2, C12orf57, C7

Column: ja5c10260_si_001.pdf-61-C
Genes (7): C3, C12orf57, C6, C9, C4A, C2, C5

Column: ja5c10260_si_001.pdf-61-D_1
Genes (5): C5, C3, C9, C12orf57, C4A

Column: ja5c10260_si_001.pdf-62-Atom
Genes (8): HMX1, H1-3, HSPB8, RLN2, H2BC21, H1-1, H1-2, H1-5

Column: ja5c10260_si_001.pdf-64-O3
Genes (10): BBS9, C9, C3, NUCLEOLIN, C4A, C12orf57, C6, TBL1XR1, PLAC8, C5

Column: ja5c10260_si_001.pdf-66-C15; ja5c10260_si_001.pdf-69-C15
Genes (9): C9, BBS9, NUCLEOLIN, C12orf57, C3, TBL1XR1, C5, C4A, C6

Column: ja5c10260_si_001.pdf-67-Atom_3
Genes (12): C3, BBS9, NUCLEOLIN, TBL1XR1, C5, PLAC8, C12orf57, POLR3H, C6, C9, SUPT20H, C4A

Column: ja5c10260_si_001.pdf-69-N3
Genes (9): C2, C5, PLAC8, BBS9, C6, C9, NUCLEOLIN, C12orf57, SUPT20H

Column: ja5c10260_si_001.pdf-70-C_1
Genes (11): C6, C3, SUPT20H, PLAC8, NUCLEOLIN, BBS9, C5, C9, C12orf57, TBL1XR1, C4A

Column: ja5c10260_si_001.pdf-72-Atom; ja5c10260_si_001.pdf-73-Atom
Genes (11): FUT2, C6, C7, C3, C5, C2, C9, C4A, PLAC8, SUPT20H, C12orf57

Column: ja5c10260_si_001.pdf-74-C10
Genes (6): C12orf57, C2, SUPT20H, C5, C4A, C3

Column: ja5c10260_si_001.pdf-79-Atom_3
Genes (6): C9, C2, C4A, C12orf57, C6, C3

Column: ja5c10260_si_001.pdf-81-C_1
Genes (5): C4A, C9, C12orf57, C6, C2

Column: ja5c10260_si_001.pdf-87-C
Genes (6): PLAC8, C2, C4A, C6, C12orf57, C5

Column: ja5c10260_si_001.pdf-87-D
Genes (8): C3, C4A, C7, SUPT20H, C9, C2, FUT2, PLAC8

Column: ja5c10260_si_001.pdf-87-C_1
Genes (7): C5, C9, C12orf57, C7, C4A, C2, C6

Column: ja5c10260_si_001.pdf-87-D_1
Genes (8): C7, C2, FUT2, C12orf57, C9, C5, C4A, C6

Column: ja5c10260_si_001.pdf-88-C8
Genes (6): C3, C12orf57, C7, C2, C5, PLAC8

Column: ja5c10260_si_001.pdf-88-C7
Genes (8): PLAC8, C2, C6, C9, C3, C4A, C12orf57, C5

Column: ja5c10260_si_001.pdf-88-C6
Genes (7): C4A, C3, FUT2, SUPT20H, C9, C7, C2
